Paper: PMC10265985 (part 1 of 28)
Gene lists read by software from the paper's tables and supplementary files (Rummagene). Names were converted to human gene symbols, whatever the organism studied; row order is not kept.

Column: pnas.2300052120.sd18.xlsx-Oligo-GeneId
Caption: Dataset S18 (XLSX)  Click here for additional data file
Genes (128): UBC, NFAT5, ZBTB16, RYBP, SCD, HSPA1B, ATP5F1B, AHNAK, CAMK2D, RUVBL2, FKBP5, HMGB1, SGK1, CCT4, DNAJB6, PTGES3, TANC1, UBB, RASSF4, BAG3, CPEB4, HSPA1A, DPYSL2, ATXN1, CCDC88A, TAFA5, CACYBP, HSP90AA1, FKBP4, NTM, HSPA4L, DHDH, ZNF652, IER5, TRPM1, FXR1, BRD2, HSPB1, LANCL2, HNRNPU, APP, PIP4K2A, SLC5A11, CHRM5, ZNF83, HSPH1, ENOX2, HIBCH, ADAM10, FMR1, MAP1A, PROX1, CRYAB, FMNL2, TAOK3, NPAS3, DNAJA4, IL1RAPL1, TENT4B, SPMAP2L, MRPS6, ATP2C1, SESN3, BCL2, MCF2L, GPBP1, PPP1R15A, FRMD5, HSPA4, YWHAG, ABHD3, PLCXD1, MOB4, TMTC2, CLMN, GRID2, TUBB4A, TRAK2, HSPA6, HSPE1, SEM1, SLC39A6, TLE4, ETNK1, RAC1, USPL1, RBM3, NCAM2, MORF4L2, PLCG2, POU2F2, MCU, SPOCK1, NUDC, RABGEF1, STIP1, CHORDC1, GATM, ELOVL5, WWOX, SLC5A3, KMT2A, SOX2, HSP90AB1, PRPF40A, TRIM26, UBL3, IL17RB, DNAJA1, DNAJB2, MAP2K4, PPP2R2A, GYS1, HSPA1L, ADAM17, GIPC2, NKRF, RTN4, UGT8, HSPD1, CLK1, AHSA1, P4HA1, FERMT3, CIT, DNAJB1, SFPQ, FOS

Column: pnas.2300052120.sd18.xlsx-OPC-GeneId
Caption: Dataset S18 (XLSX)  Click here for additional data file
Genes (87): STIP1, HSPB1, SAMTOR, ABHD3, HSPD1, MOB4, OSBPL3, CHD2, SAMHD1, MIB1, CCT4, LRP1B, KIZ, TANC1, OSBPL1A, CRISPLD2, CEBPD, PRKD1, GPBP1, ST13, SPTAN1, ZNF516, NCOA1, CCDC88A, HIF3A, FKBP5, LUZP2, FXR1, HUNK, ARHGAP5, MRPS6, BCAS1, QKI, HSPA4, ATP2C1, CLASP2, APOD, ST3GAL6, CNTN1, MAP2K4, ZSWIM6, NRCAM, HSP90AA1, ADCY8, FMR1, SMOC1, CHORDC1, PTGES3, BAG3, DNAJB1, HSPA1A, CWF19L2, KANSL1L, PRRX1, PAPOLA, MGLL, CACYBP, AFAP1L2, HSPA1B, HSPA6, OPA1, HSPA4L, EEF2K, SESN3, CMYA5, DUSP1, CDH10, P4HA1, MARCHF1, MMP16, ZFPM2, HMGB1, KIF19, HSPH1, B3GAT2, SORCS1, DNAJB6, PLCG2, SH3BGR, MAP2, CERS6, POU6F2, SLC5A3, TENT5A, HIBCH, ITGA8, PLPPR5

Column: pnas.2300052120.sd18.xlsx-Microglia-GeneId
Caption: Dataset S18 (XLSX)  Click here for additional data file
Genes (23): HSPA1A, ZBTB16, CX3CR1, RGS10, RUNX1, MED12L, FMR1, SH3RF3, P2RY12, SLC11A1, HSPA1B, LST1, KHDRBS3, RGS1, TMEM163, DLEU7, FKBP5, DPYD, CGNL1, JAZF1, CELF2, DENND3, CCND3

Column: pnas.2300052120.sd18.xlsx-Interneuron-GeneId
Caption: Dataset S18 (XLSX)  Click here for additional data file
Genes (360): NDUFB5, NOS1AP, FXR1, PCBP1, AIG1, YWHAZ, BCAS3, ARL6IP5, RPL10, CACYBP, FTL, BAG3, ELOB, TRA2B, FILIP1L, METRN, RPL12, ANKRD30BL, EEF1G, SCMH1, NACA, TMEM145, MCF2L2, MORF4L1, ABTB3, NAA50, DHDH, RTN1, RPL13, PTPRN2, AMER2, ATP6V1G1, HSP90AB1, ZNF185, PARVB, COXFA4, PYURF, RPAIN, PPM1K, NDUFC1, KIRREL3, SLC5A3, RPS21, ECHDC2, PDE10A, RAB11A, RPS6KA2, SORBS2, EIF4A2, CAP2, NDUFB4, HSPA1B, STIP1, CSNK1A1, SYN2, RNF213, GNAS, RPL37A, HSPA6, RPL27A, PKIB, RPS27, RPS8, SMG7, CEP126, MIB1, PRKN, HSPH1, MYO16, RBFOX1, HMGB1, FGF14, PTPRT, GABBR1, DNAJA4, GPATCH8, PGK1, HSPE1, TFDP2, RPL26, MRPL18, INPP4B, FAM107B, RPS13, SLC38A2, FAM193A, CARMIL1, ZBTB16, JUND, KCNIP4, ZCCHC7, HS6ST3, RYR1, SYN3, PTGES3, ELOVL5, DUSP10, NBPF1, INPP4A, RPL17, RPLP2, NDUFB2, ETV1, NXPH1, HSPD1, DNAJA1, HECW1, FBXL14, COX7A2, SPOCK1, GRID1, CRLF3, SRA1, STXBP5L, GRIK3, HNRNPU, KCNMA1, PRNP, EIF1AX, UBE2O, MAGI2, PPM1H, ATP5F1B, MYRFL, CRADD, AHSA1, DPYSL2, TMEM117, HSP90AA1, FKBP4, PWWP3A, ABHD3, SLC24A3, UBE3A, PDE5A, HSPA4, UQCRB, RPL30, RPL15, CNTNAP5, RPL24, EXOC2, COX4I1, HNRNPH1, TRAF3IP2, RPL8, KHDRBS3, TPT1, DSCAML1, ADARB2, TENT4B, SNCA, HNRNPA2B1, PTMS, BEX3, RPL11, HSPB1, RRAD, P4HA1, SPRED1, DYNLL1, HIBCH, CEP290, ZIC1, PACRG, GALNT17, SLC6A6, UNC5D, MICOS10, NCKAP5, FAU, AGBL4, HSPA1A, GTF2IRD1, CLSTN2, ST13, STXBP5, ADAM12, LRRC4C, GAPDH, PLEKHD1, LAMB1, SEPTIN4, ENOX1, RPL19, RAB21, RPS23, ZNF423, FAM135B, CALM2, DYNLL2, CLEC16A, AFF3, RTN4, GPBP1, RPL41, TARS1, BASP1, RIMBP2, GOLM1, CEMIP, IQSEC1, PAXX, CSMD2, C17orf67, NOP58, RPS14, TIMM23B, RNASEK, NR3C2, PCM1, HSPA8, CALM1, MTCH1, FGFR1, TNR, NDUFA3, CALM3, BABAM2, CACNA1B, CFAP299, DENND2A, PLEKHH2, MAP3K4, RPS26, ZFPM2, RPS27A, SEC62, ARHGAP26, FMR1, SLC38A1, VEGFB, KIF5C, SNAP23, RPS6, SEZ6L, IMMP2L, DLGAP1, CRY1, UNC5C, NDUFB8, RPL36, NDRG4, ATP6V0C, STK32A, DIPK2A, HNRNPK, SLC7A14, NKIRAS1, CCNI, TERF2IP, EFCAB14, DIRAS2, USPL1, SEL1L3, UBC, PDE9A, GALNTL6, PHACTR1, TIMP3, APP, PPFIA2, GABRA2, CLSTN3, RHBDL3, RPS15, RPL13A, RAB3IP, EIF1, SORCS3, RORA, PTMA, NBEA, SELENOW, SCLT1, GOLGA4, MYRIP, ATP2C1, RNPS1, SIPA1L3, NALF1, POLR1D, CHORDC1, NUDC, GABARAPL2, DPP6, CCDC57, SUMO1, H3-3B, FSTL4, SRP9, KIAA0825, CSMD1, SUMO2, MOB4, SNAP25, KDM4B, SNTG1, DNAJB1, RPL28, CCNG2, GABARAP, MMP24OS, RPL23A, TCEAL9, WDR82, ANKRD26, GPHRB, CDH12, HSPA12A, RPL21, RPL34, PAX3, MTREX, TPCN1, UBE2D3, CRYAB, CACNA2D3, RPS7, DLGAP4, EPHA4, NPSR1, IL15, MORF4L2, SPATA13, SYNC, HSPA4L, MARCKS, TMA7, PLCG2, TECR, DNAJB2, NALCN, PPP3CA, FAAH2, MYT1L, MRPS6, RPS18, THSD7A, NMNAT3, ENO2, AKAP19, ENDOD1, RPL35, TNRC6B, DNAJB6, PPID, ANO4, VDAC3, TCERG1L, CCT4, SHANK2, FTH1, ESRRG, FRMD4A, SERF2, SRGAP3, PCDH15, OAZ1, SRP14

Column: pnas.2300052120.sd18.xlsx-Interneuron_II-GeneId
Caption: Dataset S18 (XLSX)  Click here for additional data file
Genes (285): RPL19, RPL23, ARL4C, PDE10A, SYN3, TPI1, HSPA1B, SPATA13, ZBTB16, DHX29, SNCB, HNRNPU, PRDX2, BEX2, UNC13C, YWHAH, ADARB2, CFAP299, COPRS, CCDC81, DOCK4, CEP126, YWHAQ, ACTB, TMEM167A, DNAJB1, LPIN1, RPLP1, PVALB, RAPGEF2, MAP1LC3A, ATP1B1, DNAJB6, DLGAP1, SETD5, NACA, STMN2, CAMK2N2, KIF5C, RPS15, RPL11, RPS4X, AGBL4, PRDX5, SARAF, CDC37, SRRM2, INPP4A, BABAM2, RPL38, PLEKHH2, DENND2A, RRAGB, RPS27A, STRADB, RTN1, CTNND1, ATP5PF, CERS6, HLA-DPB1, RPL32, RPL5, MYRFL, WSB1, HOOK2, CFAP92, RPL14, RPL13A, HSPA4L, SERINC1, RPL34, MTREX, RPL18, ETV5, SLC5A3, CALM2, MORF4L2, FMR1, TPT1, RPL24, MYT1L, FRMPD4, FARS2, ATP6V1G1, SSB, RPS27, PTMS, RPL21, SLC3A1, PGK1, RPL37, SORCS3, SDK1, NCAM2, CCDC85B, ANGPT2, FKBP4, SEC62, RHOBTB3, CALM3, CACNA1B, APP, RPL37A, KDM5A, NALF1, SPTBN4, STXBP5L, SELENOW, SGTB, UBC, ARL6IP1, RPL17, TOMM7, ATP5MK, NDUFB2, ATP6AP2, DTNA, RPLP2, MRPS6, CAMK2N1, NDRG4, TIMP3, NALCN, MARCHF1, SNAP23, HSPA1A, SMAD3, CALM1, TCERG1L, SERP1, FRMD4A, TCP1, RPS28, EIF1AX, FAF1, GRIA4, ATP5F1B, NBEA, TNRC6B, GRID1, RPL22, PLEKHD1, TM2D3, P2RY14, GRIK3, MCF2L2, DNAJA4, SLC60A2, OMG, SCLT1, PPID, HMGN1, EIF5, VWC2L, OCIAD1, GRM3, ANKUB1, EFCAB13, THSD7B, OAZ1, DIPK2A, EIF1, HSPA8, CKAP5, MAK, UQCRB, TRPM3, PPM1H, APPL2, CSMD1, HSPE1, HSPB1, TUBB3, MOB4, LRBA, HIBCH, SIPA1L3, FXR1, RPS23, PRNP, CHORDC1, IFNGR2, RPL29, RPL7A, CDH10, SPOCK1, SYNC, SLC35F3, GNAL, SEZ6L, RETREG2, UQCR11, TNRC6A, BEX3, RPL3, RPL36, DNAJA1, GALNT17, COX20, UBE2D3, ENOX1, NTNG1, DYNC2H1, CACNA2D3, NDFIP1, CYCS, RPL41, HSPA4, SYN2, NOS1AP, ANKRD26, CKB, KCTD2, LAPTM4B, RPL28, RAB11A, SKP1, MYO16, RPL6, OSBPL1A, BEX4, SSH1, STMN1, NR3C1, RPL26, RPS25, MAGI2, RPS12, ECHDC2, SCGN, HSP90AA1, MMP24OS, CACYBP, ENO2, GPHRB, STXBP5, FTH1, GAPDH, ATP2C1, PTGES3, PEBP1, COX7C, SYNE1, IQSEC1, NEGR1, ST13, FAU, TMEM117, TENT4B, HNRNPA2B1, HOMER3, KRT222, HSPD1, YWHAG, CAP2, HSP90AB1, RTN4, ATP6V0C, UBE3A, SNAP25, FILIP1L, RAB3IP, ZFPM2, CEP112, POLR1C, INPP4B, MIB1, CNTN1, RPL15, EFCC1, HECW1, SPSB3, BAZ2B, RPL10, CRLF3, PDXDC1, ELOB, ARL4A, EIF4A2, HSPA6, CFL1, TPCN1, TOM1L1, RHBDL3, HSPH1

Column: pnas.2300052120.sd18.xlsx-Granule-GeneId
Caption: Dataset S18 (XLSX)  Click here for additional data file
Genes (881): ADGRB3, TAF15, SYBU, GABRB3, MRPS28, GPHRA, EIF5, CALD1, MACROD2, YWHAG, ZCCHC2, ASTN2, CBL, C2CD5, MYO1D, DYNC2I1, TNPO3, MAPK8, ROR1, ZNRF1, TLL1, FERMT3, BAG3, PDCD6, PHF21A, TBCK, EGR1, CACNA1E, CES2, SPON2, ARL15, WWOX, TUT4, AOPEP, KIAA1328, KAZN, JADE1, GPM6A, CHLSN, TBC1D8, CRY1, CKAP5, RANBP17, SLC2A13, MNS1, RGS7, ALMS1, APC, TENM1, UBR2, TFDP2, RNF144A, EPB41L5, FOXK2, DHDH, ZBTB16, CCDC59, HERC4, PID1, RESF1, ZNF83, RPS25, CACNA1D, FHIP1A, CPE, PTPRA, EPB41, ADAM17, SEZ6, CSMD1, CDH2, ZHX3, CNTN6, ATP5MG, OGA, CAMK1D, HIBADH, TECR, DENND11, RECK, TIMM23B, ADNP2, SNAP23, LMTK1, SEPTIN2, RBM26, SCAPER, VWA8, KIFAP3, SEZ6L, DOP1A, ELMO2, MPDZ, SPEN, KIDINS220, ZDHHC17, ZBTB46, GPR137C, NACA, TSHZ1, UBE2D3, GFOD1, PCNX2, RO60, HAUS2, UNC5B, TBC1D5, ADPRHL1, EIF2A, ZNF680, RPL21, KANSL1L, ASPH, RALY, SPATS2L, USP48, ELAVL3, LSAMP, CNKSR2, NEDD4L, WDR7, DGKG, SUGT1, PPFIA2, ANKRD28, ARMCX5-GPRASP2, ZNF721, CERT1, TASOR, PHF20L1, HSPH1, PPIP5K1, CNTLN, PDE10A, DNAJB4, ATP1B3, RPL10, PER2, NALCN, CBFB, MARCHF1, UBB, BAIAP2, SEPTIN6, KIF5C, LGR4, RADIL, UBE2I, ZNF254, FRMD5, FRAS1, TCP1, CEP192, SHROOM3, TMEM178A, ATXN10, PAPOLA, PPP2CA, KIZ, ST14, TPCN1, NCOR2, PKD2, FGGY, GNB5, IRAK2, PTPN4, SRRM3, NAV2, SLC4A5, UNC13A, PDIA6, MAML3, PTPN6, GLCE, HSPA1A, PAQR3, SCMH1, KLHL32, RELCH, LHFPL6, SH3BP5, PATJ, TUBA1C, ARB2A, DNAJB1, MINDY2, NR4A1, RTTN, RAI1, TENM2, HIVEP3, GFM2, FGFR1, RAB21, DNAAF9, ECD, VPS8, SYN3, SERP2, DSCAM, MDGA1, RPS6KA3, SPRED2, KMT2C, HCN1, FER, C1orf21, RPS27, SUPT3H, RNF11, MTMR1, KLRD1, DCAF6, ADCY5, XPR1, CACNA2D3, TRIO, MDGA2, ZNF33A, ADCY1, INVS, MAML2, FUT9, CDK14, CLSTN3, CDYL2, LUZP2, XPA, EFCAB14, BTG1, TSPYL2, JHY, REPS1, PDE3B, NKTR, KIAA1549L, GCNA, DNER, KIAA0408, RAPGEF2, RABGEF1, LIN7A, ALS2, NGRN, ARHGEF7, ZEB1, RAB39A, RSRC1, INTS6L, MYEF2, DHX34, CD2AP, UNC13C, SGSM1, MYO5C, FSTL5, UBE2R2, RPL15, DCAF5, RPRD2, PCBP3, STK39, ELOVL5, UBQLN1, WDR19, YY1, KCNJ6, GRK5, CACNA1A, ACOT7, CCDC85C, SLC5A3, MYT1L, SUMF1, KLHL25, IGSF21, PPID, COP1, PDE4D, SLC12A5, SPATA7, SH3BGR, ATP6V0C, POLR1D, ERC2, ZNF519, HSP90AA1, ANXA11, P4HA1, NRG1, NKRF, RNF185, HERC1, YARS1, ARMC8, GABBR1, XPO1, TRA2B, TASOR2, NEB, CFAP299, KCNIP4, FBXL14, MIA3, FTH1, NUDC, CNTNAP4, STXBP5, PDS5A, ATOSA, PAXIP1, UNC13D, NKIRAS2, CCDC81, CARMIL1, ZBTB11, PRKACB, DCAF7, ITFG1, RPS6KA4, CCSER1, SH3GL3, PURB, CRADD, CHD9, SERPINB9, CCT3, SENP1, FAM13A, DIXDC1, PHC3, YWHAZ, ADGRL1, RAB28, FAM161A, HSPA8, NR1D2, NEK11, PIK3C2A, DHX29, LRBA, KIF13A, GPR75-ASB3, MNAT1, TLE5, TICAM2, RIT2, SKIL, HSPE1, QKI, KIRREL3, TAFA5, RPL13A, FAT1, MAP2K4, CMSS1, ANKRD11, CNPY1, CHN2, ARHGEF12, NIPAL3, GALNT17, APTX, HSP90AB1, PIK3C3, TSC22D2, APP, INTS6, CRK, GABBR2, ADCK2, SRSF11, FKBP4, MAP3K4, ZFPM2, CDH12, PLCG2, OLA1, KIF26B, NSD2, SPRED1, BDNF, SCN8A, MRTFB, CACYBP, PITPNA, IGSF9B, MBD5, SNX31, CLASP2, NLGN4Y, RIMS2, TPST1, NOP58, TARS1, CIT, MOB4, STAU2, SPIDR, AHSA1, DNAJA4, NALF1, LARP1B, MARCHF8, TMPRSS9, SPHKAP, NTNG1, CDH18, SHTN1, PDS5B, CHST8, ASB3, IER5, FMR1, CRACDL, CLU, NUFIP2, CDKAL1, PTPRJ, ZNF638, SGIP1, DYNC1I1, AGAP3, RBFOX3, RPS15, XKR6, SFMBT1, SEMA4D, OLFM3, IMMP1L, CBLB, TENM3, NPTX1, PLPPR1, CELF5, PWWP3A, CERKL, MRPS6, EXPH5, TRMT9B, HSPA6, PACS1, UBR3, KRABD5, DNAJB6, CA10, CLASP1, SMAD1, PSIP1, KTN1, FAM135B, BICRAL, DOK6, MMP24, HIVEP2, ROBO1, NRG2, SLC4A10, SPIN3, ANKRD36C, ATP2B3, GABRB2, NOL4L, OXR1, SEPTIN11, MRPL18, COBL, DGKB, KCNH7, NRXN2, SYT2, HSPA4L, SETD5, COL19A1, CADPS2, RPS11, EDIL3, MTREX, PER3, XKR7, NKAIN2, ADAM32, ACACA, SPON1, SNCA, RPL32, DNM2, FEM1C, IMMP2L, CCT8, MAP2, CTDSPL, CLVS2, CCT6A, RICTOR, WDR17, MKRN1, SRRM2, SDCCAG8, HSPB1, RPL28, TAOK3, MICU2, CRTC1, EIF3H, SORBS1, SLCO1C1, GPHRB, NSD3, NPHS1, GOLT1A, GRIN2C, PCM1, DCLK1, OPRM1, CNTNAP2, C16orf95, AAK1, KCNQ2, RRAD, FGF9, DENND2A, UBE2W, ANKRD36B, NMNAT2, SAMD12, LRRC23, SFMBT2, TMOD1, USPL1, AMER2, GRIN2A, WNT5B, DLAT, VAMP8, PIK3R3, PRKCA, MRTFA, POLG2, HSPA9, SLC8A1, ETF1, LRRN1, DPH6, C19orf38, HDAC8, MOSMO, SBF2, ZCCHC7, DMXL1, PIK3CA, RPL27A, RASGEF1B, SLC7A5, MORF4L2, HPCAL1, MGAT3, EPB41L3, LRGUK, GPBP1, RPS27A, BID, DGKE, UBE2H, NEBL, APPL2, DIPK2A, PPP3R1, ZBTB20, KCND2, ANKRD13C, ARSJ, ANP32A, ILRUN, SYT1, SCUBE2, SYT14, L3MBTL1, PURG, MSRB3, RABGAP1L, SNX3, SSH2, PRNP, DPP6, PHTF1, SYNPR, TTC17, BLTP1, POU2F1, NREP, KMT2E, EHBP1, MCTP1, ADAMTS18, SH3KBP1, TMEM178B, MTCL3, BMPER, JAM3, CALN1, UBE2QL1, ABHD3, NCOA2, TENT4B, JMJD6, NOL4, EML5, GALNT9, CEMIP, FLNB, SGCZ, MYRFL, ANKH, TRHDE, HNRNPU, CAPS2, DYNC2H1, SEPTIN9, IPCEF1, DLGAP1, DERA, PPP1R13B, TPT1, ZNF521, GLCCI1, HPRT1, KLHL5, DPYSL2, AVIL, ADAMTS16, MYRIP, RNF13, PTK7, ZDHHC11B, GNG7, HMGB1, DUSP5, RAB6B, CRB1, B3GLCT, HIP1, PLEKHM3, CFAP96, ETV1, PCNX1, PGK1, NUCB1, GABRG2, LURAP1L, TMCC1, NRXN1, GRIK2, AHCTF1, SKI, CRYAB, PRKAG1, LINGO2, STXBP5L, PPP1R9A, CRPPA, MPHOSPH8, C17orf67, CLIP1, WNK2, MIB1, GOLM1, EEF2, PHF8, FREM1, PLCB1, HPN, MPP7, UBE2F, GALNT2, ANKRD36, ANK1, EPHA6, SLC38A1, UNC80, SLCO3A1, NAALADL2, CRTAM, GARNL3, TCEAL9, HSPD1, LARGE1, UVRAG, CCDC171, C11orf52, PILRA, CAMK2G, NRIP1, HIKESHI, CCT4, ETV5, CTBP1, CHORDC1, ARL4C, TEAD1, DMD, ST7, BAZ2B, KCNAB1, MTCH1, NAA16, SMYD3, PRAG1, CCDC175, BMERB1, EEF1G, PPP2R2C, GPATCH8, PIP5K1C, POU2F2, RELN, MTUS2, LIMK2, NUDT22, SCLY, EPB41L1, MAPRE2, FGF14, LINC02798, ITGA9, HSPA4, PLEKHA6, ATP2C1, HIBCH, KDM5A, DLG1, CERS6, OAZ1, FBXL7, CAP2, TTLL7, HSPA1B, ZFAND2A, ST13, ARMH4, ELAVL2, AKAP6, PPIL6, PTGES3, MICU3, NR3C2, SLC25A17, MORC4, R3HDM1, RPL6, PDE3A, TTC21B, PDE1A, CCT2, MKNK2, CDHR3, RORA, HERC3, REV3L, RAP1GDS1, SELENOW, RPL37A, FNBP1, HMGCLL1, FAM171B, SERP1, SACK1E, ERBB4, BANP, RBAK-RBAKDN, ABCA5, DOP1B, CDON, OSBPL6, SPOCK2, NUAK1, JPH1, RPAP2, ARID1B, SLC66A2, CHL1, PLXDC2, PNLDC1, FBXL4, SEPTIN7, ITPRID2, SNTG1, TMC2, STK40, SV2B, TRIM67, CLTC, RPL17, GJC1, STPG4, TCAIM, RUNX1T1, NUP88, ANKHD1, CDK6, JMJD1C, DIPK1A, GSE1, HSPA1L, GIPC2, SLIT3, CCNI, RPL26, AHNAK, DNAJA1, ICA1, ZFAND3, NAA50, FXR1, POLR2J3, SSH1, RB1, TBPL1, CFAP161, PLA2G12B, ZNF385B, AFG2A, EBF1, NDUFB2, SORBS2, DNAJC7, UBC, ZCWPW2, NPAS2, ATP5F1B, ANKRD12, CEP112, GALNT18, KIF1A, SPIN1, PPIP5K2, CEP170, USP3, RNF150, FAM135A, CDH22, ZNF714, SLC36A4, RAB3IP, LIMA1, ZMYM2, CDIN1, ACBD6, HFM1, MSRA, CCSAP, GCNT1, ANK3, CTBP2, TRPC1, VPS37B, HNRNPA2B1, PNPLA8, REV1, PCCA, CAMK4, MON2, NKIRAS1, ATP8A1, CENPP, PAK5, LRRC28, LMAN2L, USP25, DLGAP4, NRXN3, TNRC6A, TCF25, PTK2B, STIP1, ME1, ITM2B, MKLN1, KCTD3, PRMT8

Column: pnas.2300052120.sd18.xlsx-Bergmann_Glia-GeneId
Caption: Dataset S18 (XLSX)  Click here for additional data file
Genes (744): NFAT5, HERC4, SYTL4, STAT2, CRYZ, GPCPD1, IARS1, MRAS, RBMS3, TLE4, CWF19L2, SAMD4A, CHD6, CHRNA5, STIP1, TTC17, PGK1, MORF4L2, PLOD1, EFHC2, ANKRD36C, NUCB1, NKTR, STON1-GTF2A1L, HSPA4L, FBXL14, TCF12, BAG3, RGS4, CGAS, RAB6B, TPT1, YWHAG, PTPA, NPAS3, LSAMP, SGCD, HSD11B1, CNTRL, ABHD3, STARD3, NEFM, RORA, HSPA8, CAP2, ENAH, SCFD2, GABRB1, SERPINH1, NR4A3, SESN3, ADAM9, SUGT1, SOX4, MAP4K3, PMVK, SMYD3, TRA2A, PLCD1, G0S2, UBQLN1, FAM135B, LHFPL6, CYRIA, TMEM144, FHL5, SDC2, SERPINE2, PDXK, WHRN, TMPRSS9, RAMP1, SLC20A2, DLC1, FARS2, MRPL18, NCOA3, CCDC14, CRY1, ANKRD42, WWOX, SDCCAG8, SCAF4, LEPR, LIN7A, FMN2, ARID5B, ABTB2, PRKAG2, FMNL2, GNAS, UBXN2A, LRRN1, LPP, CLDN10, HNRNPA2B1, PATJ, ARMC2, KITLG, AP5M1, FBXL17, MXD1, FOS, ASAP1, TTLL5, ATF3, PRNP, HSPA9, NR4A1, ALKBH5, PPID, LDB2, VWA8, OGT, RBM3, UBE2D3, ADGRL3, CLK3, TBCK, ITGB4, SLC5A3, KIAA1671, MAPK4, CNDP2, ID2, RANGAP1, C2orf69, HNRNPDL, FKBP4, ZNF83, COL5A3, NPL, ATP13A3, BBS9, MYO9A, CABLES1, ASPH, DNTTIP2, KCNQ5, CTNNB1, GFAP, SERPINI2, QKI, MYLIP, DYM, PDE6D, MKNK2, FOXP2, RYBP, PCBP2, VWC2L, TNRC6B, RBM33, PEA15, PROX1, GABRG3, COLGALT2, BCAS2, ADAMTSL1, GADD45B, INTU, USF3, TEX9, YARS1, GATM, PCDH19, MCC, LSMEM1, LIFR, TBC1D5, UGGT2, PCSK5, CCND3, GYS1, ASCC1, PDLIM5, PEAK1, MAFB, HNRNPH1, HIF3A, SNX3, NALCN, BACE2, PAQR3, PGAP1, DDR2, GRAMD2B, GRID1, BCAS3, ZNF516, NUDC, RIN2, ADIPOR2, UBC, ERCC6L2, DYNC2I1, RBFOX1, MAP4K5, CSMD1, ETNK1, DYNC2H1, HILPDA, CNKSR2, CCT2, MAML3, ZNF800, OSBPL3, SLC39A11, TENT4B, GPN1, HMGB1, CCT6A, PLEKHG4B, CREBRF, CTNNAL1, TJP1, EIF5, TBPL1, NFATC3, ATP2C1, LRRN3, RHOB, PAPOLA, ZNF91, KLF9, SH3KBP1, CHLSN, NCALD, SVIL, MYO6, PJA2, PIP5K1C, DNM3, CCDC81, ITGB3BP, FRMPD4, SESN2, SYNJ2, CRADD, SLC7A11, OPA1, MAP2K3, MRPS6, IDH1, SLC35F1, CCDC102B, PLCG2, RPS9, ACSL3, EFNB2, ZBED5, CEP112, APP, PLOD3, SLC4A4, ADD3, NOP56, GABBR1, ITPK1, PELI2, HSPA1A, UBR1, USP47, RNF10, PHF8, SAMD5, RNF152, TSC22D2, NAALADL2, TMC4, UAP1, VSIR, CAPS2, HIPK1, FAM110B, DIAPH2, RFLNA, RSBN1L, NUCKS1, SLC38A2, ZNF24, FTO, SNTG2, GPHRA, PPP2CB, SMAD1, SLC38A1, ABCC5, SEC14L1, FGFR2, ADGRV1, IPO7, SLC25A53, KIAA1755, JDP2, RNF144B, JAM3, ERBB4, DOCK1, INTS6, ACER2, CMSS1, FXR1, SLC39A6, SAV1, TIMP4, UPP2, TARS1, TRIM26, PRX, PRR12, PTPN4, SORT1, LGI1, TOGARAM2, BTBD8, NRIP1, DCLK2, MFN2, PRKD2, FKBP5, JAG1, R3HDM1, INVS, STPG4, KTN1, P4HA1, DGKG, LIMCH1, YY1, EPS15, KCNT2, ANKRD36B, GIPC2, ZC3H6, CACYBP, NLGN1, FAF1, HMBOX1, BID, IFT74, PPP1R15A, FRMPD2, IL17RB, ARSJ, GCNA, NR3C2, MBNL2, HSP90AB1, TPM1, DOCK5, KPNA4, APTX, PTGES3, CYP2J2, KREMEN1, WWTR1, ARHGAP6, TOM1L2, FGFR1, MYEF2, ZBTB11, PPP1R1B, FGF14, CRIM1, MYH9, SIPA1L2, FSHR, STK17A, EZR, HS6ST3, MCU, CCT4, EFEMP1, FREM1, MCL1, TXNIP, OSBPL1A, LDLRAD3, HES5, NAA16, ABI1, TCP11L2, PRLR, HSPB8, ZHX3, DNAJA1, MYH14, ZFAND3, BAZ2A, PGCKA1, G3BP1, PDZRN4, LARGE1, LARP4, PDZRN3, CIT, TENM2, COPA, PWWP3A, HIPK4, UBE2B, SDK2, LRP1, KANSL1L, RGCC, XPO1, KNOP1, HSPB1, NCEH1, PAG1, MGST1, JMJD6, AFF3, NTM, TENT5A, TNFRSF19, GABRG1, PLSCR4, NAA50, MID1, RYR3, DKK3, CPQ, ZHX2, SRRM2, PPARGC1A, MBOAT7, AP1G1, C1orf226, RAB39A, PPP3CA, BCKDHB, SCAPER, PCSK6, PHYHD1, SGK3, SPATA6, LATS2, ZNF98, GPHRB, MARCHF1, MAP2, FYN, LMNTD1, NUFIP2, LONRF3, CACNA1C, SCARA3, SLC39A14, CLIP1, RTN4, DNAJB4, MYRIP, EYA2, ACACB, JUN, TIPARP, CSNK1A1, OLFM2, PIAS1, PACRG, MPDZ, ATP1A2, HSPA6, ACOT7, DNAJC7, CAMK2D, ZNF701, EEF1G, DNAJB2, TMOD1, GATAD2A, KLHL3, LONP2, HSPE1, ZFP36L1, EXOC5, SOX6, OFD1, MAPK8, NUP188, SFPQ, DCUN1D1, ST13, GIGYF2, LIMS1, PLOD2, SOS1, PPP2R2B, RAD51B, DHDH, STK40, OAT, ACSL4, PARVB, ACSS3, SRGAP1, DNAJB1, HUNK, EWSR1, AMER2, MARK3, PCF11, EMID1, TLE3, ACSBG2, STARD13, SLC10A7, ADCY2, GNG12, TSPYL4, PKP4, MISO1, SLC4A1AP, HIKESHI, PAPPA, HSPA1B, THSD7A, COL23A1, PNLDC1, IRS1, ZFPM2, EN2, CCDC171, YAF2, NOS1AP, GPM6A, ELAVL3, BMAL1, ACTG1, ZFAND2A, KLHL25, AKT3, TCEAL9, TSPYL2, FNBP1, MARCHF6, TEAD1, ADAMTSL3, FAM107B, KDM2A, DNAH7, PRKACB, PAPLN, TET3, SESN1, CEP128, ETF1, MKLN1, LRBA, NCAM1, APPL2, ZNF280D, B4GALT5, ZBTB16, SCMH1, PARD3B, AZIN1, SEZ6L, AHCTF1, SGK1, TRA2B, GPBP1, MOB4, EPS8, HSPD1, STX8, NOP58, TECR, TCP1, ZRANB2, HDLBP, DNER, SARAF, IER5, KDM5A, RUVBL2, CAMSAP2, BMS1, RTN3, AHSA1, MTCH1, ARHGAP35, EXOC4, MOB1B, CHD1, ARHGAP21, TBC1D14, POLG2, BANP, ATP5F1B, ARHGAP31, ADK, ARB2A, SORBS1, ARID4B, CP, HIBCH, NAV1, UBR2, TNRC18, ZNF771, ELOVL5, TCF4, MAGI2, TNNI3K, ERRFI1, RICTOR, CPEB4, ANKRD37, CDH20, PSAT1, TBC1D1, MLYCD, TP53BP2, ALDH1L1, AP4B1, SYBU, SH3GLB1, TBC1D2, RABGEF1, CHORDC1, CCDC88A, TRMT9B, NTRK3, BBS2, CBFB, SLC25A33, TOB2, TAOK3, SCN3A, PRICKLE2, EIF2B5, PPP4R4, SMARCA2, CCT5, PRKX, HSPA1L, NOL4, TRPS1, RGS2, CLASP1, HSPA4, PSD3, DNAJB6, SETD5, CRB1, NEO1, BCAT2, NFKBIZ, RBFOX2, HEPH, TSHZ1, ZNF248, RHOBTB3, STXBP4, LAMA2, UBE2H, MAP3K5, CNN3, PTN, HAP1, KCNQ2, OSBPL11, NAMPT, FMR1, SMAD9, MIB1, ACTB, FERMT3, S100B, EGLN3, TRPM3, RANBP2, GJC1, TUBA1A, SEMA4A, TPCN1, FMNL3, LRP4, HIBADH, SAMTOR, PCDH10, SOD1, HSP90AA1, DIRAS2, LRRC23, USPL1, XXYLT1, ADAM17, CCT3, WFDC1, GFPT2, SCRN1, HNRNPU, ARHGAP5, EFHC1, HSPH1, IMMP2L, NUDT9, RPS6KA2, ATXN10, NID1, STOM, CBLB, ST3GAL5, NBPF26, KIAA1217, APC, SEPTIN9, PRKD1, FBXO11, BRD2, RAPGEF2, ABCA8, MAGI3, SLC35D4, NKRF, SLC7A5, HMGCLL1, RNF11, NUMA1, MAPRE2, ABCA6, ZNF704, NCAM2, DNAJA4, AGTR1, VAT1L, UBB, DCP1B, SCD5, PDE3B, LGALS3, MMP16, PPP3R1, PHF3, TCF7L1, RFX3, CLK1, KCND2, SPMAP2L, EBF1

Column: pnas.2300052120.sd18.xlsx-Astrocyte-GeneId
Caption: Dataset S18 (XLSX)  Click here for additional data file
Genes (662): FAF1, MTMR3, GPHN, SYBU, GFPT2, BBS2, RPS6KC1, SUCLG2, PAQR3, JARID2, BMERB1, CTNNB1, PDE5A, ATP5F1B, ABI1, ELOVL6, DNAJA4, EPM2A, ASAP1, PAPLN, GCNA, NEDD4L, OFD1, CAMSAP2, VPS41, RPL3, RICTOR, HHATL, HTRA1, CD99, MIB1, RPS6KA2, TLE5, SMAD1, SUN2, ARFIP1, BRD2, ZMYM4, PHACTR3, PARP6, GSTA4, LRP4, BAG3, RPS27, AKT3, ELP3, PPP3CB, LDB2, QSER1, SPARC, AP5M1, GNG12, UBE2D3, CASK, CACHD1, PDLIM5, DNAJA1, TNS1, UBXN2A, DNAJB6, NAA16, ATAD1, HMGCLL1, STK40, SLC8B1, ITPRID1, EEF1D, SLC6A11, PHKG1, NARS2, TECR, PGK1, SIK2, TSEN2, TAB2, GNAS, HIBCH, ZNRF3, IMMP1L, KDM5A, RANBP2, TRIM26, ACYP2, CFAP69, SH3BGR, POU2F1, SQSTM1, CAMK1D, BMPR1B, ALKBH5, MTX2, NAA11, PPARGC1A, SPAG16, CREBBP, CCDC171, MRPS6, PTGES3, SOX6, HSPD1, ZNF280D, GPAM, ZFP14, CLYBL, LIMS1, GPC5, FBXL4, SLC7A2, ERBB4, SLC6A1, RPS28, GOLGA8A, USP47, LRRC1, TMEM135, NAA50, ZNF148, MMD2, SUGT1, GUCY1A2, HNRNPU, HPSE2, NOP58, EMC2, MROH7, CCDC82, FBXL5, MID1, HSPA6, TSPYL2, HS2ST1, HUWE1, CASD1, TOM1L2, CLIP4, GIGYF2, PJA2, SLC24A4, PEBP1, SLC7A11, RPL32, LMO3, DIXDC1, NEDD8, TBCK, LFNG, PRDM5, PNLDC1, LRP1, HSPA9, RPS18, HNF4G, TRPC4AP, FAM168A, NADK2, MYEF2, MOB4, TJP1, ZNF326, PAPOLA, SPTAN1, GPBP1, EPB41L2, PRKCA, ZNF736, CEP112, SERPINE2, MYH14, CAMK2D, PLPP1, CCPG1, CNIH3, P4HA1, CAPS2, RAPGEF2, LARGE1, KCNJ16, CHST11, HIPK1, ZNF91, FGFR1, MT3, SLC39A11, ARHGAP5, TRIO, EEF1A1, CRYAB, SLC35D4, CHLSN, OSBPL3, TMEM144, TBL1XR1, CPEB2, LPP, SEMA4B, KLHL32, TRPM3, RPL11, RPL24, CCT4, SETD5, SORT1, LRBA, PPP1R15A, TMOD3, RPS15A, RPL22, LAMA4, FKBP5, GPM6A, MCC, KAT6A, PRKD1, SEMA6A, RAP1GDS1, DCAF5, CSGALNACT1, COG6, PHF3, KIF1A, SLC22A15, LRRC7, KIDINS220, PLEKHA7, ARID4B, MTCH1, INVS, CACYBP, NFAT5, LCAT, APP, EIF4G3, ZMAT3, MIA3, SESN3, IQGAP1, KIAA1328, HNRNPA2B1, IARS1, CMYA5, TNFRSF19, SRP14, PITPNC1, CDKAL1, UBB, NR3C2, C3orf70, ZNF248, EIF3A, PLEKHM3, SERPINI2, CLK1, CASTOR2, NAV2, CBFA2T2, ATR, EXOC5, R3HDM1, MYO15B, MTMR1, USP9Y, HSPH1, SGCE, DPP7, DMTF1, SESN1, CDH2, CLVS1, ZMAT1, TET3, HSPA8, GPR158, CHDH, HMGN3, CNTLN, FRMPD2, SMAD2, SSH1, CLU, OSBPL11, RIMBP2, LANCL1, PDGFRB, VPS54, ADK, TMEM65, TSG101, NID1, PDZRN4, TRAPPC8, RFX7, UBE2E3, NDUFV1, SDC4, HSPA1A, FAM120A, PPP4R4, VEGFA, HSPB8, MBNL2, ZNF516, CC2D2A, OPA1, BICRAL, APTX, ADGRB3, SNX19, TSC22D2, DHDH, AUH, GAPDH, KDM5B, DYNC1H1, RPS3, TRIM24, NCOR2, SLC14A1, RORA, PARN, TLE1, SLC25A33, CCS, APC, PIAS1, MAPRE2, ZNF718, PCBP2, FGFR1OP2, COL5A3, CST3, KREMEN1, MAGI3, MKLN1, SHISA9, TBL1X, ZNF83, JAZF1, ZHX3, PPP2CB, STIP1, RANBP3L, HIVEP2, NIPSNAP2, RNF213, WDR73, RPL37A, SLC5A3, URI1, CAP2, HEPH, HEPN1, ZHX2, PCDH17, FBXL14, SLC38A2, ABHD3, JUN, PTPRZ1, AGBL1, ZNF24, GALNT18, B4GALT5, UST, PPA2, GRIA4, SLC7A5, RBPMS, VWA8, TMEM260, TBC1D1, CHD1, CAMK2G, PSMG4, OXR1, GNPTAB, GYS1, FBXO9, C2CD5, FOS, CEP43, CHI3L1, KCND2, STEAP2, GABRG1, STARD3, TSHZ1, RSRC1, CNN3, LAMC1, MAP2, SGK1, FGF14, FBXL17, FARP1, CYRIA, PCDH7, TANC1, CSTF3, RABEP1, PCSK5, BRD10, ADD3, PDE4DIP, PROX1, PRICKLE2, MMP16, MTERF1, KANSL1L, DECR1, UBE2H, ZFPM2, ATP10B, CNKSR2, PARD3B, RNF111, DHX15, GOLGA4, FMR1, EPS8, MYO10, GRIK3, RPL19, SGK3, SESTD1, CCDC91, MYO9A, PHACTR4, KDM2A, ARRB1, OSBPL1A, MORF4L2, KAT6B, RASA1, ERP44, CERS6, SELENOF, DOCK5, CRY1, BOC, PLA2G4C, MORF4L1, NUFIP2, PTPN4, ARSJ, SH3BGRL, ATP9A, TTC13, DKK3, ZC2HC1A, CLASP2, ZNF106, FAM169A, RPL12, CASKIN1, LSM6, HMGB1, BBS9, GIPC1, ITGAV, MFHAS1, HDLBP, IKZF2, HOPX, TTC17, PTBP3, MTA3, SNRNP70, TRIQK, TMEM123, SIPA1L2, TMC4, DCUN1D1, CEP170, CHORDC1, GRID1, WDPCP, METTL15, PLCB4, CARF, MBD5, NME7, EFEMP1, RASL12, RPL26, DST, MICU3, MAP4K3, CABLES1, SMC5, ST13, CWF19L2, ATXN10, SPATA7, HERC3, TRA2B, INTS6, FAT1, HSP90AA1, RPLP2, RPL21, NAV1, DNAJC7, CAMKMT, AHCTF1, ZNF532, HIF3A, ACSS3, RGN, USPL1, PURG, PRNP, DNAJB2, NRIP1, MAOB, NUDC, SPPL2B, KTN1, MGST1, WDR17, SPOCK2, GATM, SLC4A4, CBLB, LMBRD1, EXOC4, PEAK1, HSPE1, RYK, RPS3A, ANKRD13C, ZBTB7C, CPXM2, RPS13, TEAD1, DDR2, THBS1, SLC10A7, PPP3R1, ZNF84, UGGT2, TGFBR3, CRIM1, RPL30, XRCC5, FKBP4, RPL23A, GRM3, UBAC2, DYNC2LI1, ANKH, PPP2R2B, MGMT, RNF13, CRACD, GALK2, NGLY1, ENTREP1, SEPTIN9, HSPA4L, CD47, ESCO1, RPL38, KIF2A, ISCU, SMARCC2, F5, FAM149B1, HIBADH, ADAM17, SRSF11, ZNF770, SLC25A13, NFKB1, IL17D, SPATA6, CPQ, PCLO, IMMP2L, FGD4, HDAC4, MACF1, HSPA4, OPLAH, COLGALT2, ALDH1L1, DNAJB1, GRAMD4, EVI5, LTBP3, ACSL3, ABR, GSK3B, STON1-GTF2A1L, CACNB2, ATP2C1, ARID5B, JAKMIP2, DENND5B, ANKRD36B, SMARCA2, DAAM1, PTPRS, STAT3, TRAF3, SSBP2, COPA, PALLD, GABRB1, MCU, RAB2A, NFATC3, DCAF6, MAGI2, LTBP1, SNAP23, YTHDC1, HSPB1, ADAM9, TPD52L1, FOSB, PLCG2, SORBS1, SERPINH1, IL17RB, ABCC5, RPS8, WHRN, HIP1R, COL23A1, PHKB, KNOP1, CFAP44, LRRC23, CSF1, MFF, HSPA1B, ELOVL5, STAU2, OLA1, PLOD2, UBC, ZNF407, SCFD2, BMP2K, CALD1, ACSS1, FXR1, NUCB1, KLHL25, ATP1A2, PTPRK, PDZRN3, PPP3CA, FTCDNL1, IFRD1, HSP90AB1, DNAJC13, SLC18B1, FBXO11, ANO6, BACE2, MCPH1

Column: pnas.2300052120.sd15.xlsx-Neu_NTNG2-GeneId
Caption: Dataset S15 (XLSX)  Click here for additional data file
Genes (14): TNR, STK32B, SEMA5A, USP33, PLCG2, RIMS1, RNF144A, SCD5, ADRA1B, ANKMY2, PDE10A, ETV5, GCNT4, NPTX1

Column: pnas.2300052120.sd15.xlsx-Neu_NRGN-GeneId
Caption: Dataset S15 (XLSX)  Click here for additional data file
Genes (474): GAB1, PRKAR1A, KALRN, DLG2, RPS3A, AHI1, NUDT4, ENPP4, CCSER1, ZNF391, SAT1, SCN3B, MAP4, PGM2L1, TXNDC16, CHSY3, STXBP5L, XKR6, CATSPER2, PREPL, STAG1, KCNJ4, MAPK1, SV2A, ZNF510, ZNF609, FMR1, PARM1, FOCAD, DLG4, CCDC171, MKNK1, TAF13, CDK13, INPP4B, KHDRBS2, EML6, NIN, FRAS1, TBC1D15, R3HDM1, ADGRB3, CSMD1, DDX6, PPA2, SIL1, NAV3, COX14, MDGA2, NAALAD2, TMX4, THADA, CTDSPL, LRFN5, DPP10, EEPD1, TCTN1, NUAK1, CARMIL1, R3HCC1L, PSMB1, MYO6, TBCD, MSRA, KCNQ5, MAGI2, KCNN2, DNAH14, SCAMP5, CSNK1G1, EXOG, NOP56, SLC35F3, LONRF2, NFATC3, CTNNA3, SPATA6L, ZFAND5, NCALD, CHFR, EFCAB7, ANKS1B, FAM133A, PTH2R, KAZN, ETV5, DHX29, RIT2, NALF1, PIANP, ROCK1, UGGT2, MAPK8IP2, INVS, PDE5A, TCHP, PDE4D, PPP2R2B, ITGB3BP, TOP3A, ATP6V1A, PPP1CB, LMF1, EPB41L5, WSB2, PRRG1, NPTXR, IFT20, TMEM165, PATJ, C6orf62, MAP1B, CSMD2, LMBRD2, PACRG, RPE, CDH18, NRG3, NAPB, IQGAP1, IMMP2L, RUFY1, SYT4, CERS5, AUTS2, YWHAH, TMEM33, DIS3L2, CHST9, DAB1, ZFC3H1, GAS2, SRRM3, KLC1, CCDC146, CACNA2D3, ANKRD36, CNTNAP5, YWHAZ, NSUN2, HSPE1, PLCG2, CEP112, PDCD10, CYB5D2, RAB28, SEC16B, CPNE9, FRMD4A, TARBP1, DMTF1, MCCC1, ZBTB4, KIAA1217, PEG3, NRXN3, KCNIP2, PAXBP1, ZBTB18, SLC22A23, TENM4, OPCML, ZNF138, RPL10A, TENM2, MICU2, ANKMY2, RAB6B, CENPC, DPYSL2, ATCAY, GOLGA8A, TMEM232, EFCAB11, PTPRD, UHMK1, SLC38A6, RIMS2, SPEF2, TBC1D1, SCN2B, LRBA, LRP1B, KIAA1549, ROBO1, UVRAG, DDX46, VTI1A, PAN3, ORC3, GLMN, DLGAP1, INTS3, EIF2B3, PDCD7, SBF2, PRPF40B, LANCL1, CEP44, IRAK1BP1, ZCCHC7, CDKAL1, PURA, MTUS2, NSG2, CACNA1C, LRRC37A3, CEP192, EXT1, ELAVL4, CMSS1, NUP205, DDX10, ZNF565, NBPF12, RTCB, ST6GALNAC3, ULK4, ZNF804B, ZMAT3, YWHAG, CNTN5, DSCAM, ME3, PLEKHA5, DPYD, OPHN1, NKAIN2, RGS7, TRANK1, SH3RF3, ATP6V1C1, IDH3A, ATP6V1B2, SCRG1, NDRG4, CADPS2, RBFOX1, SVOP, NDRG3, LINGO2, LDB2, WDR82, CDON, FHIT, PPP4R4, DIP2A, TMEM108, NANS, KCNB2, SAXO6, PPIL6, CTNNA2, RYK, DMD, MTHFD1, CNTNAP1, IDE, UQCC1, ITGA9, DRC4, PTPN1, SLC17A7, MTSS1, FRMD5, SMYD3, SRSF7, PANK3, FBXO22, SERINC1, RLIM, CNTNAP2, ARSG, NPTN, GNB1, ASIC2, SYMPK, RTN3, EID2B, WWOX, CEMIP2, TMOD1, KIF3C, ASCC3, MOK, CDK5R1, TTN, FANCL, PTPRJ, LMO4, IFFO1, CDK5RAP2, TRIM2, PDZRN4, RAB3C, STAT4, RPS15A, TTC8, PRKACB, CTDSPL2, GPKOW, NPTX1, ZNF577, PIP4K2B, UBR5, CDH9, MLIP, ANKS1A, CBX6, PDZRN3, ANKRD13A, NKTR, EP400, TTF1, GABRA1, PPP3CC, DGKA, GRIP1, CDK11A, DTNBP1, AGBL4, RALYL, PRCP, SGCD, ARGLU1, AKAP7, SYNJ1, HDGFL2, PCSK1, SLITRK4, CHML, LAMB1, STARD9, TYW5, RNPC3, SAP30, CREBZF, ANKRD26, ANKRD30BL, NMRK1, KIRREL3, ZFPM2, CLVS1, POU2F2, UBAC2, ZYG11B, NBN, DPP7, GPHN, XPC, BRINP3, KCNQ2, SLC12A5, DCLK2, SLC16A10, EPDR1, CCDC93, ZNF438, HACL1, CCND2, LRCH1, RNF216, MTM1, CENATAC, MNAT1, DNAJC1, UNC50, CCDC144A, UNC79, GON4L, SLC12A8, ARPP19, KCNIP4, NELL1, ANKRD36C, INTU, BHLHE40, MTMR9, KDM4C, MAPRE2, FRMPD4, NRF1, DGLUCY, SUPT3H, PTMS, GABRG3, HDAC8, DHCR24, MIB2, IDS, ZFYVE28, LNPEP, IFT172, KCNH7, TTC28, GRM7, ATG4C, IQCJ-SCHIP1, SNAP25, RSRP1, ZNF483, FGF14, PIGG, CCDC14, REPS1, HAX1, FILIP1L, TMEM134, SLC6A6, NQO2, DNAI7, NDUFAF6, CCDC138, ENOX1, UTY, ACTG1, UBE2E2, IFT122, GLIS3, GMDS, TMEM117, PRKD1, ZNF133, HMGCS1, PMM2, FEM1B, TAF1D, EIF1AX, COPS3, CPLANE1, CALM3, LRRTM4, RYR2, HINT3, RBM6, RNF11, UNC5C, KLHL29, RAB1B, IL1RAPL1, SYN3, FAM153A, ZBTB7A, MRPL13, NPC1, ZFYVE16, FIG4, CAMK2A, PRNP, RGS4, NTRK2, SMG6, BBS9, MIPOL1, CXXC5, FLCN, CDC14B, PSMG4, TSEN15, ARL8B, AFF3, MTHFD1L, SYNGR1, TTLL11, TMEM222, NRXN1, DENND3, DYNC2I1, COMMD3, CDH12, ZNF804A, FSTL4, P2RY14, GPC6
